Paper: PMC11383592
Gene lists read by software from the paper's tables and supplementary files (Rummagene). Names were converted to human gene symbols, whatever the organism studied; row order is not kept.

Column: jciinsight-9-174746-s075.pdf-10-TGFB1
Genes (7): LTBP2 LTBP3 LTBP4 TGFB2 TGFBI TGFBR1 TGFBR2
